Paper: PMC11466198
Source: Rummagene, which extracts columns of genes from supplementary tables. Genes are given as human symbols even where the study used another organism, and not in the table's order.

Column: jciinsight-9-168476-s188.xlsx-Figure_10B-Unnamed_1
Genes (5): SIRT2, SIRT6, SIRT1, SIRT5, SIRT3
